Paper: PMC4782175
Source: Rummagene, which extracts columns of genes from supplementary tables. Genes are given as human symbols even where the study used another organism, and not in the table's order.

Column: pr5b00847_si_002.xlsx-Table_S4-_PostTranscription_Up-Gene
Caption: pr5b00847_si_002.xlsx
Genes (49): RFC4, NFKB2, S100A9, CRTAP, MRTO4, ACBD5, NLE1, NMI, IL4I1, AZU1, SERPINB3, ELANE, IFI35, FGG, MX2, PNN, S100A12, SLFN5, SEC11C, HIP1R, ASNS, PRTN3, P4HA1, RPA3, SERPINF2, STK4, CLU, ADPGK, PARP10, SRRM1, FKBP15, VAC14, RCN3, SQSTM1, TUBG1, APOA2, BPI, ATP6V1E1, FMNL1, VGF, DNMT1, LTF, GNG5, CDC73, ITGAX, RPL22L1, STXBP2, DNTTIP2, CAMP

Column: pr5b00847_si_002.xlsx-Table_S5-PostTranscription_Down-Gene
Caption: pr5b00847_si_002.xlsx
Genes (86): SEPTIN10, TMLHE, SCRIB, SLC25A13, SKIC3, CHDH, MRPL22, PRKG1, CSRP2, HEPH, PCCB, MRPL14, TGFB1I1, MAPRE2, RFTN1, USH1C, ALDH2, DARS2, ITGA1, RIDA, LPP, MRPL39, NBN, GPX2, MTCH2, B3GNT3, MRPS7, MARCHF5, ALDH1B1, LY75, NUBPL, ATRX, RAD50, MRPL28, SNTB2, CES1, VWA5A, FHL1, DDAH2, MCCC1, ARFGEF1, EFEMP1, FBLN5, CAVIN1, MYH13, GPD1L, ACOT11, AVIL, SLC25A12, EEA1, DIAPH2, MYLK, LRRC57, MRC2, AOC3, NDRG2, MRPL17, ACOT8, NES, ACSS2, PTPRK, LTBP4, MRE11, FERMT2, ACSL5, GTPBP10, FBLIM1, ACSS1, RAB3GAP1, MRPL4, ACAD8, FERMT1, MRPS30, PCCA, SORBS3, KANK2, MRPL1, RAB23, ECHDC1, PSMB6, CAVIN3, LTBP2, MCAM, VCAN, ERMP1, SNF8

Column: pr5b00847.nxml--Unnamed_0
Caption: response, as previously mentioned, our method identified several other genes that regulate neutrophil functions (**Table 3**)  List of 15 Post-Transcriptionally Upregulated Genes Related to Defense ResponseAPOA2IFI35CLUELANECAMPAZU1SERPINF2NFKB2ITGAXS100A9MX2LTFS100A12BPINMI
Genes (16): ICAM1, HLA-DQB1, TAP1, HLA-DPB1, LCK, HLA-F, TAP2, ITGB2, RAC3, HLA-DRB1, HLA-DRB5, HLA-DPA1, CD74, HLA-DQA1, HLA-DRA, RAC2

Column: pr5b00847.nxml--gene
Genes (15): LTF, SERPINF2, BPI, NFKB2, ELANE, AZU1, IFI35, CLU, MX2, APOA2, CAMP, NMI, ITGAX, S100A12, S100A9
